Source: Rummagene, which extracts columns of genes from supplementary tables. Genes are given as human symbols even where the study used another organism, and not in the table's order.

Genes (11): ATAD2, CD2BP2, ESCO2, GTSE1, KIF18B, KIF23, KIF2C, KNL1, SENP3, SETDB1, VRK1
Column: ijms-26-01020.nxml-Table_1-Abbreviation

Paper: PMC11816892
